Paper: PMC8856651
Source: Rummagene, which extracts columns of genes from supplementary tables. Genes are given as human symbols even where the study used another organism, and not in the table's order.

Column: elife-66646-supp2.xlsx-Sheet1-Table_S2_A_list_of_the_100_most_up-regulated_DE_genes_and_100_most_down-regulated_DE_genes
Caption: Of which, the 100 most up-regulated DE genes and 100 most down-regulated DE genes (**Supplementary file 2**)  A list of the 100 most up-regulated differentially expressed (DE) genes and 100 most down-regulated DE genes
Genes (200): ADGRL1, ADGRL2, ADH1B, ADNP, AFF3, AMMECR1L, AMOTL2, ANKRD12, ANKRD28, APAF1, ARHGAP19, ARHGAP20, ASXL2, ATP1A1, ATP6V0E2, CACNA1C, CASP9, CDC25B, CDH13, CDK15, CDK6, CEP162, CEP83, CHD9, CMIP, CPEB4, CSNK1G1, CTBP2, CTSA, CYB5R3, DAAM1, DBNDD2, DGKH, DHX57, DLG1, DMAC2, DMRTA2, DNAJA4, DTNB, DYRK1A, EDA, EDNRB, EHBP1, EIF2B4, EIF6, ERCC6, FAM107B, FAM111A, FAM20B, FGD4, FHL1, FTO, GIGYF2, GOLGA8A, GOLGB1, GPATCH11, GRAMD1B, GRIA3, GSE1, GSTM1, GSTT1, HDAC6, HDAC7, HDGF, HPS5, HSD3B7, ICE2, IFI16, IFT56, IL34, INSIG1, IQCE, ISG20L2, ITGB5, JAK1, JMJD1C, KAT6B, KCNAB2, KLF7, KYNU, LGALS8, LIFR, LRRC8D, LTBP4, LYRM1, MATCAP1, MEIS3, MGAT1, MGAT5, MICU1, MRTFB, MTHFD1L, MTMR1, N4BP2, NBPF10, NFASC, NFAT5, NFATC4, NFIX, NFKB1, NPR3, NR3C1, NRCAM, NRDC, NRF1, NRP1, NRXN3, NSD1, NT5C2, NUP98, OGA, OSBP2, PAM, PAX3, PBRM1, PCDHGB3, PCID2, PDE3A, PEX1, PEX2, PHACTR1, PHACTR4, PHTF1, PI4KB, PIK3R3, PLA2G6, PLD3, POSTN, PPAN-P2RY11, PPFIBP2, PPP2R5C, PRKAG2, PRKAR1A, PUM2, RASL12, RGS14, RHOT2, RPL17, RPS6KA1, RPS6KC1, RREB1, SANBR, SCRN1, SEPTIN9, SGO2, SLC12A8, SLC8A1, SLX1A, SMARCA4, SNX14, SPIDR, SSH2, STAG2, STAT6, SUGCT, SULT1A3, SULT1A4, SUN1, SYNE2, SZT2, TAB2, TASOR2, TBC1D14, TBC1D5, TBL1XR1, TCF7L2, TFPI, TGFBR3, TLR4, TNFSF13B, TOM1L2, TPM1, TRAF1, TRIP12, TRPS1, TSC2, TSPAN11, UBN1, UBP1, ULK3, USP53, VOPP1, VPS13A, WASHC2C, WNT16, WTAP, XRCC3, YAP1, ZDBF2, ZDHHC4, ZKSCAN8, ZNF142, ZNF219, ZNF286A, ZNF41, ZNF532, ZNF587, ZNF655, ZNF75A, ZNF875
